Paper: PMC5455125
Source: Rummagene, which extracts columns of genes from supplementary tables. Genes are given as human symbols even where the study used another organism, and not in the table's order.

Column: 12881_2017_426_MOESM3_ESM.docx-0-
Caption: trio (proband, mother, and father) resulted in a mean fold-coverage of captured regions of 1**3**  List of candidate genes/alterations resulting from inheritance model filtering and the manual removal of NGS artifacts and polymorphisms*. (DOCX 18 kb)
Genes (10): ATP7B, BCHE, DACT1, GP1BA, KCNQ1, MMP20, NIPA1, NOBOX, RBM10, ZNF81
